Paper: PMC12683206
Source: Rummagene, which extracts columns of genes from supplementary tables. Genes are given as human symbols even where the study used another organism, and not in the table's order.

Column: ADHM-14-0-s001.pdf-7-JUN
Genes (21): RAB31, PAX2, STC2, PAX8, EYA1, CDH6, HSPA1A, RERE, CAV1, KRT19, EDN1, HOXB3, GATA3, GREB1L, CITED1, CCNB1, HOXC10, HOXA10, STC1, EPHA4, HSPA1B

Column: ADHM-14-0-s001.pdf-8-KRT19
Genes (11): CCNB1, CITED1, STC2, STC1, HOXC10, EPHA4, GREB1L, HOXA10, PAX8, CDH6, EYA1

Column: ADHM-14-0-s001.pdf-15-PARD3B
Genes (9): NEBL, NPHS2, DLG1, ACTR3, MAFB, FOXC2, NPHS1, PODXL, WT1

Column: ADHM-14-0-s001.pdf-18-Infant
Genes (35): SLC4A1, CALB1, CA2, HSD11B2, TFAP2B, CUBN, CDH3, ATP1A1, SLC5A2, PVALB, SLC8A1, TFCP2L1, TMEM37, SLC3A1, NPHS2, SCNN1A, CLDN16, CDH6, KIRREL1, SLC9A3, FXYD2, SLC12A1, STK39, AQP1, CLDN4, KRT7, PODXL, WNK1, TMEM216, SLC12A2, ACTN4, AVPR2, NPHS1, LRP2, ATP6V1B1
